Source: Rummagene, which extracts columns of genes from supplementary tables. Genes are given as human symbols even where the study used another organism, and not in the table's order.

Genes (32): NPPA, MMP12, FGB, MMP3, LTA, ACE, MMP2, F7, ADD1, MMP9, ITGB3, APOB, AGT, MMP7, LPL, ADRB2, REN, AGTR1, F5, CBS, PDE4D, GP1BA, MMP1, GNB3, GNAS, NOS3, MTHFR, ITGA2, SELE, PON1, F2, F12
Column: v1.xml-Table_2-Gene_symbol

Genes (16): MMP12, SERPINE1, MMP2, MMP9, ACE, F5, AGT, PDE4D, F12, ICAM1, NPPA, GP1BA, MMP7, SELE, GNAS, PON1
Column: v1.xml-Table_7-Panel

Paper: PMC3325375
